Paper: PMC5902498
Gene lists read by software from the paper's tables and supplementary files (Rummagene). Names were converted to human gene symbols, whatever the organism studied; row order is not kept.

Column: 41598_2018_24445_MOESM2_ESM.xlsx-Sheet1-Supplementary_Table_2_Glycosyltransferase_genes_expressed_in_red_blood_cells_and_their_families
Caption: used a RNA-Seq data set generated in CD34+ cells cultured under conditions favouring erythropoietic development3**2**  Supplementary Table 2
Genes (155): A4GALT ABO AGL ALG1 ALG10 ALG10B ALG11 ALG12 ALG13 ALG14 ALG2 ALG3 ALG5 ALG6 ALG8 ALG9 APRT ART4 B3GALNT1 B3GALNT2 B3GALT6 B3GAT3 B3GLCT B3GNT2 B3GNT5 B3GNT7 B3GNT9 B4GALT1 B4GALT2 B4GALT3 B4GALT4 B4GALT5 B4GALT6 B4GALT7 B4GAT1 C1GALT1 C1GALT1C1 CD38 CERCAM CHPF CHPF2 CHSY1 COLGALT1 COLGALT2 CSGALNACT1 CSGALNACT2 DPM1 DPY19L1 DPY19L2 DPY19L3 DPY19L4 EXT1 EXT2 EXTL2 EXTL3 FUT1 FUT4 FUT7 FUT8 GALNT1 GALNT10 GALNT11 GALNT12 GALNT14 GALNT2 GALNT3 GALNT5 GALNT6 GALNT7 GBE1 GBGT1 GCNT1 GCNT2 GLT8D1 GXYLT1 GYG1 GYS1 HAS3 HPRT1 LFNG MFNG MGAT1 MGAT2 MGAT3 MGAT4A MGAT4B MGAT5 MTAP NAMPT OGT PARP1 PARP10 PARP11 PARP12 PARP14 PARP15 PARP16 PARP2 PARP3 PARP4 PARP6 PARP8 PARP9 PIGA PIGB PIGC PIGH PIGM PIGP PIGQ PIGV PIGZ PNP POFUT1 POFUT2 POFUT3 POFUT4 POGLUT1 POGLUT2 POMGNT1 POMT1 POMT2 PPAT PYGB PYGL QPRT QTGAL QTMAN QTRT1 RFNG RXYLT1 ST3GAL1 ST3GAL2 ST3GAL3 ST3GAL4 ST3GAL6 ST6GAL1 ST6GAL2 ST6GALNAC1 ST6GALNAC4 ST6GALNAC6 ST8SIA4 ST8SIA6 STT3A STT3B TIPARP TNKS TNKS2 TYMP UGCG UGGT1 UGGT2 UMPS XYLT1 XYLT2

Column: 41598_2018_24445_MOESM3_ESM.xlsx-GATA1_ChIP-Seq_peaks-Unnamed_5
Caption: ChIP-Seq peaks for the erythroid transcription factor GATA1 in the Encyclopedia of DNA Elements (ENCODE)**3**  Supplementary Table 3
Genes (105): A4GALT ABO AGL ALG10 ALG10B ALG11 ALG5 ALG8 ALG9 ART3 ART4 B3GLCT B3GNT2 B3GNT8 B4GALNT3 B4GALT1 B4GALT3 B4GALT4 B4GALT5 B4GALT7 C1GALT1 CHPF2 CHSY1 COLGALT2 CSGALNACT2 DPY19L2 DPY19L3 DPY19L4 EXTL1 EXTL3 FUT1 FUT8 GALNT1 GALNT10 GALNT11 GALNT12 GALNT18 GALNT2 GALNT5 GALNT6 GALNT7 GALNTL5 GALNTL6 GBE1 GBGT1 GCNT1 GCNT2 GCNT7 GXYLT1 GYS1 HPRT1 MGAT1 MGAT3 MGAT5 MTAP NAMPT OGT PARP1 PARP10 PARP11 PARP12 PARP15 PARP4 PIGB PIGC PIGM PIGQ PIGV PNP POFUT4 POGLUT1 POMGNT2 PYGL QPRT QTMAN RXYLT1 ST3GAL1 ST3GAL2 ST3GAL3 ST3GAL4 ST6GAL1 ST6GALNAC1 ST6GALNAC3 ST6GALNAC4 ST6GALNAC6 ST8SIA1 ST8SIA4 ST8SIA5 ST8SIA6 STT3B TIPARP TNKS2 UGCG UGGT1 UGGT2 UGT1A10 UGT1A6 UGT1A7 UGT1A8 UGT1A9 UGT2A1 UPP2 XXYLT1 XYLT1 XYLT2

Column: 41598_2018_24445_MOESM4_ESM.xlsx-Sheet1-Supplementary_Table_4_Descriptive_data_for_high_and_moderate_impact_variants_in_the_30_candidate_genes
Caption: had variants in 1000 G predicted to cause null alleles (Table 2, Supplementary Table **4**)  Supplementary Table 4
Genes (30): B3GNT2 B3GNT9 B4GALT2 B4GALT3 B4GALT4 B4GALT6 DPY19L1 DPY19L3 DPY19L4 FUT4 FUT7 GCNT1 GLT8D1 GXYLT1 POFUT3 POFUT4 POGLUT2 QTGAL QTMAN ST3GAL1 ST3GAL2 ST3GAL4 ST3GAL6 ST6GAL1 ST6GAL2 ST6GALNAC1 ST6GALNAC4 ST6GALNAC6 ST8SIA4 ST8SIA6

Column: 41598_2018_24445_MOESM1_ESM.xlsx-Sheet1-Supplementary_Table_1_Descriptive_data_for_the_identified_glycosyltransferase_genes
Caption: The study workflow is summarised in Fig. **1**  Supplementary Table 1
Genes (241): A3GALT2 A4GALT A4GNT ABO AGL ALG1 ALG10 ALG10B ALG11 ALG12 ALG13 ALG14 ALG1L2 ALG2 ALG3 ALG5 ALG6 ALG8 ALG9 APRT ART1 ART3 ART4 ART5 B3GALNT1 B3GALNT2 B3GALT1 B3GALT2 B3GALT4 B3GALT5 B3GALT6 B3GAT1 B3GAT2 B3GAT3 B3GLCT B3GNT2 B3GNT3 B3GNT4 B3GNT5 B3GNT6 B3GNT7 B3GNT8 B3GNT9 B4GALNT1 B4GALNT2 B4GALNT3 B4GALNT4 B4GALT1 B4GALT2 B4GALT3 B4GALT4 B4GALT5 B4GALT6 B4GALT7 B4GAT1 C1GALT1 C1GALT1C1 CD38 CERCAM CHPF CHPF2 CHSY1 CHSY3 COLGALT1 COLGALT2 CSGALNACT1 CSGALNACT2 DPM1 DPY19L1 DPY19L2 DPY19L3 DPY19L4 EOGT EXT1 EXT2 EXTL1 EXTL2 EXTL3 FUT1 FUT2 FUT3 FUT4 FUT5 FUT6 FUT7 FUT8 FUT9 GALNT1 GALNT10 GALNT11 GALNT12 GALNT13 GALNT14 GALNT15 GALNT16 GALNT17 GALNT18 GALNT2 GALNT3 GALNT4 GALNT5 GALNT6 GALNT7 GALNT8 GALNT9 GALNTL5 GALNTL6 GBE1 GBGT1 GCNT1 GCNT2 GCNT3 GCNT4 GCNT7 GLT1D1 GLT6D1 GLT8D1 GLT8D2 GXYLT1 GXYLT2 GYG1 GYG2 GYS1 GYS2 HAS1 HAS2 HAS3 HPRT1 LARGE1 LARGE2 LFNG MFNG MGAT1 MGAT2 MGAT3 MGAT4A MGAT4B MGAT4C MGAT5 MGAT5B MTAP NAMPT OGT PARP1 PARP10 PARP11 PARP12 PARP14 PARP15 PARP16 PARP2 PARP3 PARP4 PARP6 PARP8 PARP9 PIGA PIGB PIGC PIGH PIGM PIGP PIGQ PIGV PIGZ PNP POFUT1 POFUT2 POFUT3 POFUT4 POGLUT1 POGLUT2 POMGNT1 POMGNT2 POMT1 POMT2 PPAT PYGB PYGL PYGM QPRT QTGAL QTMAN QTRT1 RFNG RXYLT1 SIRT4 ST3GAL1 ST3GAL2 ST3GAL3 ST3GAL4 ST3GAL5 ST3GAL6 ST6GAL1 ST6GAL2 ST6GALNAC1 ST6GALNAC2 ST6GALNAC3 ST6GALNAC4 ST6GALNAC5 ST6GALNAC6 ST8SIA1 ST8SIA2 ST8SIA3 ST8SIA4 ST8SIA5 ST8SIA6 STT3A STT3B TIPARP TNKS TNKS2 TYMP UGCG UGGT1 UGGT2 UGT1A1 UGT1A10 UGT1A4 UGT1A6 UGT1A7 UGT1A8 UGT1A9 UGT2A1 UGT2A3 UGT2B10 UGT2B11 UGT2B15 UGT2B17 UGT2B28 UGT2B4 UGT2B7 UGT3A1 UGT3A2 UGT8 UMPS UPP1 UPP2 XXYLT1 XYLT1 XYLT2

Column: 41598_2018_24445_MOESM1_ESM.xlsx-Sheet1-Unnamed_1
Caption: The study workflow is summarised in Fig. **1**  Supplementary Table 1
Genes (243): A3GALT2 A4GALT A4GNT ABO AGL ALG1 ALG10 ALG10B ALG11 ALG12 ALG13 ALG14 ALG1L2 ALG2 ALG3 ALG5 ALG6 ALG8 ALG9 APRT ART1 ART3 ART4 ART5 B3GALNT1 B3GALNT2 B3GALT1 B3GALT2 B3GALT4 B3GALT5 B3GALT6 B3GAT1 B3GAT2 B3GAT3 B3GLCT B3GNT2 B3GNT3 B3GNT4 B3GNT5 B3GNT6 B3GNT7 B3GNT8 B3GNT9 B4GALNT1 B4GALNT2 B4GALNT3 B4GALNT4 B4GALT1 B4GALT2 B4GALT3 B4GALT4 B4GALT5 B4GALT6 B4GALT7 B4GAT1 C1GALT1 C1GALT1C1 CD38 CERCAM CHPF CHPF2 CHSY1 CHSY3 COLGALT1 COLGALT2 CSGALNACT1 CSGALNACT2 DPM1 DPY19L1 DPY19L2 DPY19L3 DPY19L4 EOGT EXT1 EXT2 EXTL1 EXTL2 EXTL3 FUT1 FUT2 FUT3 FUT4 FUT5 FUT6 FUT7 FUT8 FUT9 GALNT1 GALNT10 GALNT11 GALNT12 GALNT13 GALNT14 GALNT15 GALNT16 GALNT17 GALNT18 GALNT2 GALNT3 GALNT4 GALNT5 GALNT6 GALNT7 GALNT8 GALNT9 GALNTL5 GALNTL6 GBE1 GBGT1 GCNT1 GCNT2 GCNT3 GCNT4 GCNT7 GLT1D1 GLT6D1 GLT8D1 GLT8D2 GXYLT1 GXYLT2 GYG1 GYG2 GYS1 GYS2 HAS1 HAS2 HAS3 HPRT1 LARGE1 LARGE2 LFNG MFNG MGAT1 MGAT2 MGAT3 MGAT4A MGAT4B MGAT4C MGAT5 MGAT5B MTAP NAMPT OGT PARP1 PARP10 PARP11 PARP12 PARP14 PARP15 PARP16 PARP2 PARP3 PARP4 PARP6 PARP8 PARP9 PIGA PIGB PIGC PIGH PIGM PIGP PIGQ PIGV PIGZ PNP POFUT1 POFUT2 POFUT3 POFUT4 POGLUT1 POGLUT2 POMGNT1 POMGNT2 POMT1 POMT2 PPAT PYGB PYGL PYGM QPRT QTGAL QTMAN QTRT1 RFNG RXYLT1 SIRT4 ST3GAL1 ST3GAL2 ST3GAL3 ST3GAL4 ST3GAL5 ST3GAL6 ST6GAL1 ST6GAL2 ST6GALNAC1 ST6GALNAC2 ST6GALNAC3 ST6GALNAC4 ST6GALNAC5 ST6GALNAC6 ST8SIA1 ST8SIA2 ST8SIA3 ST8SIA4 ST8SIA5 ST8SIA6 STT3A STT3B TIPARP TNKS TNKS2 TYMP UGCG UGGT1 UGGT2 UGT1A1 UGT1A10 UGT1A3 UGT1A4 UGT1A5 UGT1A6 UGT1A7 UGT1A8 UGT1A9 UGT2A1 UGT2A3 UGT2B10 UGT2B11 UGT2B15 UGT2B17 UGT2B28 UGT2B4 UGT2B7 UGT3A1 UGT3A2 UGT8 UMPS UPP1 UPP2 XXYLT1 XYLT1 XYLT2
